Gene lists read by software from the paper's tables and supplementary files (Rummagene). Names were converted to human gene symbols, whatever the organism studied; row order is not kept.

Genes (5): APOE TREM2 BACE1 PSEN1 APP
Column: pharmaceuticals-18-00921.nxml-Table_1-Gene

Paper: PMC12196356
